Paper: PMC6428879
Gene lists read by software from the paper's tables and supplementary files (Rummagene). Names were converted to human gene symbols, whatever the organism studied; row order is not kept.

Column: 41467_2019_9160_MOESM12_ESM.xlsx-Suppl_Figure_1e-Unnamed_2
Caption: dataset
Genes (11): C4A, SUPT20H, C9, C2, C7, PLAC8, C6, C3, BBS9, C5, C12orf57
